Paper: PMC12591973
Gene lists read by software from the paper's tables and supplementary files (Rummagene). Names were converted to human gene symbols, whatever the organism studied; row order is not kept.

Column: Table1.xlsx-Table_S1-Supplementary_table1_List_of_CAF_marker_genes
Genes (274): EHD2, RERG, ISYNA1, PLAC9, CCDC3, HIGD1B, SEMA5B, ADAMTS1, ADAMTS9, ID4, SYNE1, LHFPL6, FAS, HEYL, ATP6V1G1, PDE3A, EDNRA, NEXN, MEF2D, PMEPA1, UBE2E1, TPM1, PTP4A3, LPP, BGN, PPP1R12A, PPDPF, NRGN, MT-CO3, KCNAB1, HCFC1R1, PBXIP1, DSTN, COMMD6, ENPEP, DAAM2, CAP2, RERGL, PDLIM2, PRKG1, NDUFS4, PARM1, IGFBP5, FAT1, MYH11, COX4I2, UBA2, TPPP3, TPM2, EPS8, ELOB, NGF, ITGB5, OR51E1, PDE1A, PRELP, ITGA7, PDLIM7, PTN, COL1A2, PFN2, MAP3K20, EPB41L1, SGCA, FBXO32, TOB2, FBN1, ANGPT2, NUDT4, SYNPO2, FILIP1L, COLEC11, RBFOX2, PDLIM3, LDHB, EPN2, MYOCD, YWHAQ, NET1, RGS16, PPP1R12B, RBMS3, SLC25A41, OLFML2B, FAM162B, DMD, CRYAB, TLN1, MSRB3, GEM, GUCY1B1, GUCY1A1, LGALS1, COXFA4, PHLDA1, LGI4, GUCY1A2, ARLN, KCNE4, PABIR1, ADIRF, COL5A2, B3GNT2, ARL3, EBF1, NTF3, YWHAZ, PARK7, SORBS2, DDX51, RRAS, ASPN, SUMO2, AEBP1, ESD, GPC6, C1QTNF1, RPL3, DKK3, MXRA8, PALLD, NOTCH3, MAP3K7CL, ITGA11, NAB1, KCNA5, IAH1, INPP4B, ILK, TMEM47, RPL26, VCL, CASQ2, NRIP2, CYBRD1, SORT1, EFHD1, PLN, DYNLRB1, MRGPRF, CPE, ANGPT1, EEF1D, PLCE1, MFGE8, RASL12, ACTG2, KLHL23, MICAL2, HSPB6, CSRP1, CRISPLD2, CSPG4, TOMM7, SYNM, NDUFB4, IRAG1, DDR2, PDGFRB, FRMD3, ARHGAP24, RAP2A, AOC3, DCN, TUSC3, SLIT3, ZFHX3, KCNJ8, CLEC11A, LRP1, TWSG1, COL3A1, PDGFA, ANXA6, PHLDB2, AHNAK, RGS5, RPS27A, ARHGAP1, ECM2, UQCRB, SLMAP, GAPDH, MYL9, LGALSL, CCNI, SMOC2, SOD3, GSTM3, PACSIN2, GJC1, LTBP1, FOXS1, EDIL3, WDR1, NIBAN1, NDN, COL12A1, RPS7, TGFB1I1, VSTM4, YAP1, LURAP1L, PLCL1, ANTXR1, CAVIN3, AXL, INAFM1, EIF4A2, SLC7A2, EGFLAM, GPR4, ITGAV, ARHGAP10, TSPAN31, GNAI1, MYADM, CNN1, KCNMB1, PPIA, MYLK, TAGLN, SGCE, RPL7A, ATP5F1B, FLNA, FABP4, MAP7D3, CCDC102B, COL14A1, CDH6, PDE5A, FAM13C, KANK2, PGF, FBLIM1, TBCB, ATP5MC3, ACTA2, SYTL2, FRZB, MPRIP, WFDC1, NDUFB10, PLA2G5, PBX1, KIAA0040, TBC1D1, TNS1, ADGRA2, SEMA5A, ARPC1A, PHLDA2, SLC25A3, RCAN2, ATP1B2, LMOD1, C1orf198, RND3, GRK5, ADCY3, TBX2, CCN2, S1PR3, OAT, SMIM3, HES4, COL6A2, ARHGAP42, FHL2, COL1A1, COL6A1, COXFA4L2, FARP1

Column: Table1.xlsx-Table_S2-Unnamed_1
Genes (11): SEMA5B, CSPG4, RASL12, COX4I2, COXFA4L2, EDIL3, GJC1, OLFML2B, HIGD1B, OR51E1, FOXS1
